Paper: PMC11734058
Gene lists read by software from the paper's tables and supplementary files (Rummagene). Names were converted to human gene symbols, whatever the organism studied; row order is not kept.

Column: main.nxml-Table_1-miRNA_target_gene_portein
Genes (9): PKM PFKFB2 HNRNPK HK2 MYH9 HMGB1 KLF12 PRKAA1 STAT3
